Paper: PMC8131595
Source: Rummagene, which extracts columns of genes from supplementary tables. Genes are given as human symbols even where the study used another organism, and not in the table's order.

Column: 41467_2021_23141_MOESM4_ESM.xlsx-Fig1e-Unnamed_1
Genes (911): KDM1B IKBIP NIF3L1 ZNF740 CDK14 ZNF554 RAB8B TCEA3 DLAT KLHL21 PAFAH1B1 MXD1 GLMN SDHA TPD52L2 ERCC6 TNFSF13B INTU ZMYM1 TOMM20 MIGA1 MYG1 PLTP UGDH MTMR11 SPRY1 EPS8 GALM SLC8A1 RNF157 PAPOLA PLCB1 COQ6 MFN2 RHOBTB1 KDM3A TOR1A MPZL1 RHOBTB3 FGF12 LSP1 CAMTA1 ATP10D SMO TARBP1 ACO1 SPDEF SERP1 CCIN PELI3 SDC1 WDR73 SLC1A4 PEX11B WDR1 ABCA10 RNF122 P4HA1 ARHGAP44 NUP98 ERLIN2 TADA1 WSCD1 SLC25A20 HIC1 ATP2B1 FAM161A CLU PRKAR1A COPG1 ANKRD36 EIF3K SMG6 ITGAV SANBR PPP1R3B USP39 CNTNAP1 UQCC5 USF1 DDAH2 FBXW7 CDKN1A MDFIC OXA1L TMC5 SCN8A RCAN2 SOAT1 PABPC4 TUBA4A IRGQ TAGLN3 AKAP13 PKN2 RETREG2 ZBBX INPP5J NCBP1 SLC7A2 PDE4DIP PCMT1 SNX17 DYRK3 OGDHL BPNT2 IDH1 KIFBP LPIN1 ADAM22 KCTD6 PDE10A NGEF PLOD1 UBTD1 SMIM15 DNM1L GNG12 CHSY1 TXNRD1 TRPC4AP NBPF10 MAP6D1 SPTY2D1 LTN1 HENMT1 TTC23 CD59 NNT CLASP2 FBXO8 PACSIN3 SAMD8 LMBRD1 NFU1 CADPS LIMD1 CASD1 C5AR1 GTF2F2 FAM81A SLC22A15 NRXN3 CD14 TGFB1 PCDHA1 PROS1 NOMO1 E2F1 ATP5F1B HYCC1 TNIP2 MAP4K2 CARD14 GABRB2 PARD6A CCNG1 LAPTM4A PALLD TOR1AIP2 NUP210L ANAPC7 NECTIN2 UNC80 AK4 DNALI1 FNDC3A PLSCR1 STAU2 SV2B GADD45G PREP EIF3F SWAP70 ASH2L NCBP2 FTL RASGRF1 PARP6 SPHK1 DCAF8 WWTR1 ORC2 SFMBT2 SLC16A9 WLS ADSS2 CORO2A CAMK4 SLC33A2 RELA ANAPC5 SAE1 NFKBIZ TMEM177 DHX34 FRG1 HSF1 MTMR2 EDN3 TUBB2B UBE2H SLC7A11 CHGA SLC25A3 NR2E1 IFNAR1 PPIP5K2 MFSD6 C1R MAP3K9 CEBPB OPN3 KLHDC3 DNAJB1 TNFAIP3 GLS2 XPO1 ZNF365 NOXRED1 DSE PTPN13 DCTN2 ADAMTSL1 GPR61 FEM1C KCNS3 TXNL4B INTS15 PLOD2 ATP2B2 MTMR7 FBXO30 TSPAN4 RAB31 RFLNB NQO1 KCNA2 USP32 TPP2 CFAP206 ZC3HAV1 TRIM25 DDHD2 IFT52 DDX1 TMEM14A DISP3 TUBG1 GNA12 AHCY GPCPD1 ATR GALNT6 SHC1 TCIRG1 TBC1D7 SMURF2 TGFB2 NABP1 NMRAL1 SRSF10 ARHGAP45 SLC39A10 ATP1A1 CCDC25 NDRG3 AAGAB TPRG1 ATP6V0E1 ENAH ABHD3 SH3GLB1 FARSA CNN3 ENOPH1 PTPRD PEX5L BBS7 SCN1B AFF4 JUN TBC1D4 TRPS1 CADPS2 LRP8 VWC2 RMND5B FGF14 EMILIN3 ATP1B1 RPL28 CAMKK2 UCHL5 CTXN3 VPS25 CD58 ARID5B TMEM26 RABEPK GRID1 TRIM37 IQSEC1 ABTB1 KCNJ11 LPCAT4 PDCD6IP MLF1 TMEM169 ANKS6 KIF7 SCN4B GAS7 SMAD1 TSPAN5 MDK GNA13 GPSM1 ATG16L1 SLC35B3 MERTK RTKN2 PPOX IQCB1 MTX2 PLXNB2 ATG2B RAB37 POR UQCRFS1 FERMT3 KCNK13 L3MBTL3 NXN ABCC8 FAM43B DCUN1D4 OTUD4 CSTB MCAT CTSC ECPAS TTC19 RIMKLA CHPT1 LYNX1 CIDEA EMILIN1 FAM131B HID1 ZRANB1 ABHD2 PGAP6 PLAUR ARFGEF2 KLHDC2 PYGL CLEC2L RHPN2 ARIH2 HECW2 PHF21B GHR BTG1 LRRIQ1 SLC2A12 LANCL1 PPP1R18 EIF2D SYT12 GSTA4 TMOD3 TMED5 ANO6 DPYSL3 GDPD1 FGD4 DLGAP1 MCL1 GRAMD2A GABARAPL1 RAB3GAP2 SLC25A12 NT5DC1 DHCR24 SFTPD NAPG BCL6 WDR62 VAMP1 CAMK2G ARHGAP18 RPN2 NECAB1 ATG14 GNG5 SLC36A1 MCRS1 AKAP6 RXRB ZNF844 C1QL1 CORO2B HPF1 PSMD7 TOPBP1 DNM3 PEA15 SRGAP1 ADORA1 ZFAND6 ZNF25 PPP2R1A EHD4 BMPR1A EXTL2 RFNG TUBGCP5 IFRD1 TRAPPC11 SMYD2 ACAA2 ZNF761 BAG3 SLC29A1 UVRAG COX7A1 FARSB SNX14 SARDH CA13 H4C5 BMP2K ASB8 LHX2 ATP5F1A PAPSS1 UBE2I CELSR2 NUAK1 DIRAS2 FBLN7 FAM234B NTN4 SEC23A CHN1 ZNF579 GPLD1 LACTB ARRDC3 ADRA1A UQCRH SEMA7A OTUB1 MEX3D ZBTB1 PDLIM5 HINT1 SEC14L5 DBH NDUFS1 MR1 CPNE3 DYNC1I1 KLF5 RPS20 SEC61A1 STAT3 MKNK2 SIRAL1 GLIS3 PPP3CA ZBTB24 BMERB1 DPY19L3 MRPL37 SLC24A2 BCL2L11 PXN PSMG3 ERLIN1 NUP210 FGD6 CCDC78 HERC3 DNAJC3 WBP1L FGF2 FYRD1 TIMM17A SHD DNLZ CADM1 NUFIP2 ABCA1 CDC42EP4 PTBP1 ARHGAP42 RASGEF1B SLC16A3 PEX5 GRIN2A KLHL3 APBB1 PLB1 BMPER LARP6 DGKI SBNO2 AUH C3orf80 CHRNB3 ANTXR2 TEAD1 GABRA1 ITPRIP RXRA DZIP1L FZD1 MTX3 IGFBP5 UBR3 ATP6V1E1 RASGRP1 GPR158 ASAP3 PSD4 RPS19 RFX2 PPP1R16A DNPEP MRAP2 CD63 NDUFS3 PRKCE ITPR1 PLCB3 SRI RDH10 PSME3IP1 PBXIP1 ARMC1 MCC COL25A1 SPRED1 AFG3L2 SEZ6L2 TTLL7 PCDHB6 NCALD AGK HR DNAJC6 SLC44A3 AFF1 ATRN N4BP2 LAMTOR4 PYCR1 TESPA1 GRAMD1B ZNF18 PPM1H RIT1 NABP2 ANAPC1 COPS7A IPCEF1 TOPORS UBL7 STXBP5L PIK3R1 MOB1A CLSTN3 DIRAS1 DNMBP MOAP1 PPP1R14B FAM220A ITFG1 KCNAB1 IGSF8 PTPRZ1 TRIM4 USP33 COL19A1 SDC2 SLC3A2 NT5C2 BIRC3 RNMT UBAP1L CCDC18 CBFB C6orf118 SCN2A ACTR1A ZNF217 ARID3A KCNS1 C2CD5 CPLX1 NRN1 SOWAHB DOP1B SESTD1 MOB1B THAP2 GPR137C H2BC5 SUCLA2 LRIF1 RCOR3 KCNJ3 SERGEF DHRS3 CANX USP53 EPB41L3 VIM DIPK1A MFN1 NXPH3 SLC12A2 APOE CKAP5 MYH7 GNAI3 C3orf70 ADAM23 SLC2A4RG PIK3CB SLC25A40 USP19 LIN54 ZNF516 PLXDC1 MAPKAPK2 ORC3 SGSH SMIM43 SYT11 SOX6 RNASE1 LYPD1 FIS1 RRAGA MEX3A TLE1 BECN1 FBXO9 FKBP14 MDGA2 NUDT17 SYT17 PPIL4 PPP2R5B ASB13 CASP7 TTBK2 OCIAD1 OPTN AKR1C3 FGF11 AP1AR SERTAD4 SULT4A1 HIF1A PDLIM3 KCNN3 ZBTB10 LCMT1 DCUN1D2 QTMAN COLGALT1 MYCL PTAR1 RASSF8 SNRPG TNFRSF10B FERMT2 TMED10 SLC35B4 LPP CHST11 C6orf136 SLC45A1 ARID5A TOR1B OSBPL11 TOP2B MRPS9 PARVG IPMK GXYLT1 SPTSSB RAVER2 ANKRD28 FSD1 NDUFS2 EIF5A2 CACHD1 ZNF385B VDAC3 KLF13 IDH3A IPO13 SLC12A7 DSC2 DERL1 SLC25A1 MPPED2 EPHA8 LYPLAL1 HACL1 ABHD12 DNAJC18 CMTM6 NIPA1 ATG4D PCDHB10 DEPDC5 BNIP3L GEM PM20D2 SVOP GTF3C2 STYXL1 CUTA CRTAC1 SYTL3 TRIM3 SLC27A4 BTG3 SBF2 STK17B PREPL ANK3 TGFBR3 FAM174A TRAF3IP2 CALM2 UBAP2 GARNL3 TENT5C DHPS RREB1 CD274 PARD3 SLC4A8 CARMIL1 VASP CA12 HGF GLRB PNP IL6ST STXBP4 FIBP SPATA31H1 ZNF804B FAM219A DOCK7 TXLNA LNP1 NFIL3 MTR SLC16A7 GPR85 PPIA KIFAP3 NDUFV1 ME1 CAPN15 SYT3 GOLM1 ATP5F1D FAHD2B HCN4 F2R OAT MAPKAPK3 IFI16 PTTG1IP NET1 MAML2 ARHGEF2 PVALB GTF3C6 UBE2QL1 PLSCR4 H2BC21 FAS GOT1 TTLL11 VPS36 STRBP BCL2L2 TNFRSF1A ABCG2 ABCG4 ASAH2B NARS1 MON2 SERINC3 PKNOX1 EHBP1L1 POLR3F RGS4 PLEKHF2 NEK6 TP53BP2 ZYG11B CACTIN DCTN1 ARHGEF26 RBM12B GPR12 BTF3L4 DOCK3 PICK1 CLCN3 OTUD7A TRPC1 FNDC3B ANXA6 STN1 NOVA1 RUBCNL ARHGAP5 ENO2 CNOT6 FHOD1 MAFF MAP2K3 FAM107A MAPK9 WDR54 RAMP1 DYNLT5 GABRA2 NADK2 TPD52L1 LCA5 CACNA2D3 STK17A MGST1 ICA1 TMEM167B ATL1 PJA2 SRD5A3 PLBD2 NTSR2 PNRC2 BCAS3 OXR1 USP42 TMX4 PYGO1 HCLS1 MTMR4 NHLH2 CABP1 ZNF117 H2BC18 INPP5F EPS15 ACTR1B GPR137B EIF4EBP1 ARL6 BCCIP STOM C3orf62 AEN THBS1 AK3 CYRIB CAND2 SUCLG1 CMAS PRPF19 PTBP3 SAMM50 SYT2 PHLDA1 ABHD17C ZFR SESN2 MAT2B FBXO25 PLCE1 ENY2 SPPL2A FAH VPS16 ACKR3 FGFRL1 ACTR3C ST8SIA1 VPS11 RAD18 PSMC2 HSPB1 LGI3 BMPR1B LRRC47 NOTCH2 SLC25A36 KCNA1

Column: 41467_2021_23141_MOESM4_ESM.xlsx-Fig1f-Unnamed_1
Genes (77): JUN FAM107A RCOR3 NXPH3 ARRDC3 CDK14 RASGEF1B GRAMD2A GPLD1 LPCAT4 RXRB ARID5B MCC STYXL1 ATG16L1 ZNF516 BPNT2 PHLDA1 TCIRG1 IGFBP5 HSPB1 FZD1 IDH3A SLC29A1 SMIM43 ZNF844 NARS1 BMP2K SLC24A2 SLC2A12 GABRA1 PCDHB10 SLC36A1 RIMKLA NAPG SLC25A36 C6orf118 ADRA1A SYT12 SLC2A4RG DISP3 TNFSF13B ATG14 NRN1 TNFRSF10B ARID5A C5AR1 TBC1D4 TEAD1 ZNF761 CAMK2G KCNA1 SGSH SERTAD4 TIMM17A ATP1B1 CCIN RASSF8 SPTSSB CASD1 CPLX1 C3orf70 LRP8 SMO SHD SEMA7A N4BP2 BAG3 DNAJB1 GPCPD1 PTPN13 ST8SIA1 DPYSL3 COL19A1 CALM2 NFKBIZ PLB1

Column: 41467_2021_23141_MOESM4_ESM.xlsx-Fig1g-Unnamed_1
Genes (45): TIMM17A SEMA7A PMEPA1 CALM2 ARK2N CLMP UBE2N LGI4 CPLX2 PFN2 NARS1 KCNA1 SERTAD4 NREP KIF13A ZNF385D ATG16L1 PSMA5 NETO2 ADRA1D CEP128 PCDHB10 ATP1B1 DRC11 SLC36A1 GABRA1 NRN1 NXPH2 SLC35G1 PHYHIPL ATP5MC3 ARL4D PCP4L1 PKN1 KLF15 LGI2 B4GALT6 ZNF471 SH3PXD2B NBPF8 RIMKLA HTR3B TRPC3 SGSH UBFD1

Column: 41467_2021_23141_MOESM4_ESM.xlsx-SuppFig2e-Unnamed_1
Genes (905): ATXN7L3 RADIL ENPP2 IP6K2 WDR46 LRRFIP2 CDC40 KCNA5 SYT12 HSD11B2 VWA1 PPIA TRIM67 VASN ONECUT2 TMPO HTR3B CAMK2G ABRACL SNRPA MTX1 SNRNP25 MAP2 B4GALT6 KRAS CLMP SYNDIG1 CDC42 MKNK1 LAPTM5 ITGB1 JMJD1C CEP126 ABCC12 TESK2 ZNF331 PDE4B UBASH3B RAD23A ADTRP TBC1D4 DENND1B KCNK4 NETO1 DBF4B LPGAT1 BBLN ZNF257 ALK SOCS2 GALNT14 DUSP1 KIF13A ART3 NRIP3 OSBPL8 RASA3 MAN1C1 CLDND1 FAM174B KCNAB3 SPMIP8 TRIP12 RCAN3 MAN2A1 TPBG CORO6 ZNF516 ULK3 SLC35F3 SYT2 COX7A1 SESN1 ACSL6 PSME4 ZNF208 SBK1 CYP39A1 MFSD1 NCOR2 NXPH3 RPS6KA5 ANKRD29 BEND6 CPNE4 SLC25A36 TMEM200A TAOK2 RCOR3 ST8SIA1 ALG10 RNF144A TTC9B MGLL TRDMT1 CALN1 ZNF680 SLC46A3 ATG16L1 MIER1 TMA7 GALNT7 DLGAP2 NPBWR2 DPP4 MDFIC ETS2 MSRA DDRGK1 OSBP2 SH3D19 TEAD1 C1orf115 SYBU HABP4 CXXC4 N4BP2 DPYSL3 ETV1 MAP7 IGF1 PDE4DIP IDH3A ESRRG SLC23A2 CDK8 PSRC1 MEIS2 PRRX1 HR PAFAH2 SHROOM3 ZNF141 ARC INPP5J DDX47 OLFM3 ANAPC15 USE1 CRACDL WARS2 CTSA PNKP ZFP36 GALNT16 PALMD KCNJ3 TDO2 RAB8B KCNA4 GBA2 MACROD1 LPCAT4 ALPL NHLRC1 RGS12 HSPA1A MDGA2 LUC7L2 SNED1 ARHGAP21 LRP1B ATP1B1 MNS1 PEG3 RPH3A HS3ST5 SLC19A1 DAPK1 SSTR1 RXFP1 FRMPD1 SPATA6L SNCAIP STMN4 HHIPL1 NUP93 PDZD2 ZNF503 EGFR CC2D1B CELF2 MTHFD2L ZNG1E CLN3 NEFH SPP1 SV2C GATM TMEM177 CTXN3 MIDN C14orf132 TTC32 MAP6 ATG4C PTOV1 LCORL ACTR2 ZNF385A UPP2 CIZ1 ZNF471 JUNB SPRY1 RGS14 NPM2 GSTO2 PLEKHB1 CREB3L1 PARD6A ANO10 EPHX4 CHMP2A PLK5 TNFAIP2 ATP6V1H EYA4 LGI4 MTUS2 NT5C TCF12 PCP4 DRC11 GRHL1 WDR7 ELAVL2 ZNF148 KIF17 TIMM44 ZFPM2 LRIG3 THY1 COX8A ROCK1 SLC26A11 ZHX2 TNRC6B TRERF1 HSD17B12 SREBF1 ROBO3 EGR4 NEDD9 NFKBIZ SCHIP1 CARTPT ZNF641 DNAJB5 SPR CALB1 NR4A3 PLEKHA6 POLQ GRIK5 CBS AHRR UTRN SPRING1 RAB3A FBXO34 KCNIP3 KLHL5 KCNQ2 HCRTR1 QRFPR SLC37A3 HDAC4 MAFK PSMC3 PDE10A ADAM11 ZNF528 CIMIP6 KIRREL3 FOXQ1 MYOZ3 OBSL1 KCNV1 ATP9B CEMIP ALDH6A1 ESYT3 HYDIN PLEKHG5 MYH11 SGSM2 LSM4 TULP3 NRG1 TDRD9 DDX5 ACTR1B CTXN2 RAPGEF2 CALD1 FSTL4 RNASE1 ETV5 TRPT1 ERI1 DCLK1 C2 ARMC3 PDE4A THBS2 JUN SV2B GABRA1 GLRA3 ZDHHC8 CPLX3 DHDH CACNB1 NPTX2 MYOM2 RAB11FIP4 FDPS KDM4B ARHGEF7 CRELD1 MAP3K10 LMO7 SLC2A4RG RBFOX1 ZNF706 CDKL1 RGS7BP SGSH SFXN5 PCDHB10 CACNB4 TRIM9 SHD CREB3L4 KCNK1 ADAR PIK3R3 USP43 PHYHIPL CRH AGRN CDCA7 B3GLCT PRDM5 SMIM19 IFITM10 TNC TENM2 ADAMTS17 TSEN54 KIT SH3RF2 AURKAIP1 CYC1 HOMEZ GLIS3 TRIM17 SOX5 LRP2BP SLC29A1 EPHA7 OXR1 BAZ2B PRB2 RPS6KL1 LAPTM4B AK1 APOD EVI5 OBSCN MAPT ADAMTS6 HIBCH ANAPC11 GOLIM4 TIMM17A ING3 IER2 NDUFB2 FAM107A NDRG1 SURF2 NRXN3 MATR3 ST3GAL3 C6orf118 DOCK9 ZNF488 PFKL HRK SPRED2 MSANTD3 ZSCAN31 TFRC NAPG CHORDC1 LDLRAD3 ZNF726 TNFRSF10B HSPA12A LRRTM4 DCUN1D1 EIF3B GLT8D1 PCDHB11 ABLIM1 KLF10 CIC LYRM4 RAMP3 CEP128 HIVEP2 PTPRM CAV2 FOXP1 DECR1 RBMS1 TMTC4 DTNA GPCPD1 CDC37 ENPEP ITGA8 CAAP1 CRYAB UBE3A ECE1 TAGLN3 TMEM167A ANK2 SPATA17 CDK14 TMOD1 CSPG4 MAP1LC3A RND2 SYNE1 ZNF568 ADAMTSL3 VDAC1 ETV4 DAB2IP CBARP ZNF385D SPRY4 CTNNA1 ZNF808 FAT1 ATOSA ARPP21 KNTC1 ATG14 SLC47A1 FYCO1 CEP112 REPIN1 CFAP46 BRSK1 TXNL4B FRMD4B DDN SPEG AMOTL1 ZDHHC23 FOS AKNA RELL2 GAS2 IL17REL SPRED1 CA4 CPLX2 ARL4A BCAT1 THBS3 SH3BGRL3 NR4A1 CERKL CTNNA3 DUSP26 ARHGEF1 SFT2D2 ANXA4 CBLN2 SLC39A11 CPAP RCN1 SHF TSHZ1 DNAH2 OLFM1 SGIP1 CDHR2 FREM1 ASAP2 ZNF83 RAD51C ZNF804B TAMALIN SLC25A25 EPHA6 DUS3L ANKRD11 ZNF490 IKZF2 SLC35G1 SRRM3 EVI2A SPTSSB AK9 ECM1 ARK2N ZNF184 GAK VILL TP53INP2 ZNF30 SLC8A3 RABL6 CLEC11A HTR1A SLC27A2 PTS JPH4 KCNA1 C8orf34 NR4A2 PJA2 LGALS1 CSTF3 MPLKIP KIF1C PPIL6 NETO2 PRDX5 HK1 HIVEP1 ANXA5 FGF9 EGR1 ZNF100 CFAP54 GPAT3 PRRT3 SMIM43 TUNAR PTPRS NICOL1 BHLHE41 DLGAP3 FOSB SPAG4 KCNK2 ZMYM6 VGF NDUFAF6 DERL3 FAM131A ADAMTSL1 DNAH9 ANO8 EMID1 LRRC2 C2CD4C SLC35A5 KLRG1 ARAP2 GFOD1 CDK5RAP2 RNF180 GULP1 PDGFA OSBPL3 MDH1B RSRP1 NME9 SPATA2 FIS1 AP2A1 PODXL CSDC2 HINT1 COL12A1 RYR1 HAGHL TCEA3 SLC8B1 SLC35F1 TRIO DNA2 CASD1 EHD2 SCN1B NDRG4 PTPRR SYT5 TSSC4 IGSF9B OLFML2B PFN2 DMTN MIX23 ZNF99 LDLRAD4 MPDZ LYPD5 COL24A1 PRKD1 PAPSS2 KCNG1 GLS RIMKLA CNTNAP2 LRP8 ALDH1A3 LIG4 CYB561D2 PRCP ARHGAP32 GPATCH3 ST6GAL2 COX5A ABCG8 DLC1 RAB3B HOMER1 ADRA1A ARID5A SLC9A9 SPATA2L SLC36A1 CHST1 CUL3 SLC2A6 CENPC PPFIBP2 TNIP3 NTNG2 DNAL4 PDZD7 ABCG1 CDH8 EPB41L4A SLC35B2 PAIP1 CORO1A AP1G2 TNS1 SMYD1 KIFC2 SPIN1 LDHA HEATR6 ZNF701 SNAP25 GABRB1 PDE4D ANK1 GPLD1 HSPB1 UBXN2A CDH12 PCID2 OTOF NUDT14 PRDX6 ALS2CL IGF1R ARL4D ESAM TMEM14C MSANTD4 CADM4 NEUROD6 TRIB1 MIB1 BMP2K C19orf53 TRIB2 COL11A1 GRAMD1B CSRP2 NOP9 CLIC4 CASP9 NELL2 HMGB2 TEK SLC35F2 MLLT11 TTN DPF1 HCFC1R1 FASN LIN9 ZCWPW2 PHACTR1 TMEM232 RPL36 PUS7L CNGB1 YPEL1 LRRIQ1 ORAI2 PTPN13 OCEL1 NSUN6 PCMTD2 MEST IQSEC3 CDH6 ARRDC3 STAC2 TGFBI CCDC28A SPOPL SPECC1 XPNPEP1 CHN2 NUP35 PHGDH PCP4L1 RGL1 DLEC1 CDS1 DNAJB1 IGFBP5 NUAK1 GABRG1 ABR GPM6A HSPA1B PBRM1 ARID5B PCDHB9 SH3PXD2B MYL5 ITGB1BP1 ZSCAN18 GALNT2 CHRNA4 TRPC3 LMO4 UNKL LYPD6 TIMM13 ZNF790 PKP4 SGCZ DLG2 SCRN1 RASSF7 ADGRF5 MCC ZBED8 KRT17 LYNX1 PHOSPHO1 WIF1 TRIM52 ZNF345 SLC2A12 TMEM144 SEMA7A CFAP43 ZNF831 ANK3 SMYD5 STX1A RAB40C TTPAL CPLX1 NPY PTPRE STK24 HTT FAM3C CRTC1 GPR3 SUMF2 HS3ST1 EFNA1 NXPH2 GLB1L UGP2 SWT1 CXCL14 KCNIP1 ZNF676 ZNF665 NELL1 PINX1 GAD2 CLK4 MCTP2 DST GRB10 PNPLA2 DUSP19 PKD2L1 NEDD4L TMEM68 PDZRN3 RAB11FIP1 ZSCAN1 VIP NAP1L5 CELF6 LGI2 ATP1A1 SMYD3 SIRT3 PCSK1 MYLK LEPR C3orf70 B3GALT2 RPL12 MCRS1 GINM1 PHLDA1 PRKAA1 ZNF844 R3HDM2 SRCIN1 RXRB EMB LAMA4 SCN4B MYG1 NME2 PDE4C COL19A1 NPAS4 CIRBP KIAA2012 STARD4 AIFM3 NAB1 PDE7A CNTN6 HLA-A GPR137B CDH24 GNG4 KHDRBS3 SLC27A3 SLC25A44 HSP90B1 SGCD ZFP41 STAMBPL1 SYNGAP1 MGAT4C GOLPH3L REEP1 MLST8 SLC17A6 CYP2E1 SLC2A11 ATP2B1 BID VWA3A KIAA1614 NDUFB10 MAP3K12 RASGEF1B NREP KCNN2 PSMA5 CNTN5 FOXN3 ATP6V1A TWIST1 UBE2N FAM13C TRIM11 POFUT3 PMPCB MTUS1 ALDOC MRPL41 TRAPPC1 SPHK2 HILPDA DUSP4 BARD1 NRN1 ZNF337 GABRA2 WNT3 SV2A MKNK2 RASSF5 CHRM2 SLCO4A1 COX17 RHOBTB2 CCDC184 RABGGTA PCDH9 TIGAR GABRG3 NPTX1
